Paper: PMC13410425
Source: Rummagene, which extracts columns of genes from supplementary tables. Genes are given as human symbols even where the study used another organism, and not in the table's order.

Column: jcav17p1346s2.xlsx-Table_S6-Supplementary_Table_5_Differentially_expressed_genes_of_T_cytotoxic_between_HIV_positive_and_negative_group
Genes (864): CFAP410 ZNF469 PPP1R13B ARHGAP24 GAS7 FRMD4A MAF STPG4 PID1 MRTFA COG5 GPC3 COL18A1 PAG1 PLPP3 ATP11A JAK2 EXT1 ITGA6 TMPO BIRC6 ARHGAP32 SERINC5 PIK3R3 MSX2 MED13L PCCA NRCAM DIP2B ANKRD33B SH3RF3 LSAMP ITIH5 CDKN2AIP PAPSS2 AFAP1 KSR1 PTPRG RABGAP1L MAP2K5 COL1A1 RIGI DEFB1 AKT3 ZBTB41 ANKRD17 AGPAT4 PDE8A STARD13 ZFAND3 PAPLN RIPK1 TMEM51 RARRES1 TRAK1 S100A14 ABR LRP1B DSP C12orf60 CACNA2D3 LARP4B ELOVL5 MAGI3 RBMS3 CASK CASP14 PLS3 ST3GAL1 IGFBP3 SPATS2L NLK BEST1 IPMK ARG2 KRT7 DPP4 SLC7A1 HIVEP2 RFX3 TSPAN11 NALF1 LSS TVP23C SMOX KIAA1671 FTH1 FNDC3B AGR2 GAREM1 KIF26B VPS13B LMCD1 SAA1 MBD5 MUC5B ATF6 HOOK2 SULF2 HDX NOTCH2NLC FJX1 CDK8 CDK17 FAM133B GALNTL6 EML4 RAB27A ITPR2 C11orf87 IMMP2L RAB3B GRID1 CUX1 TIAM2 DOCK10 OOEP LRCH1 FGF9 SLC22A4 MYO1D BACH2 PRICKLE2 MFAP5 PRKG1 ESYT2 RORA LRMDA PALM2AKAP2 ADGRE2 HOMER1 BRAF GUCY1A1 PARD3B P3H2 SLC24A3 FBXO34 H2AC6 COL5A3 DTNA ENOX1 CGA SDK1 SLC41A2 ZNF609 SPATA13 NT5C2 GATAD1 POFUT4 ARMH4 NRARP SOST RCAN1 DES NCOA3 CHST11 MMP9 CXCL6 ELF2 HSD11B1 POSTN AHRR RRP12 PDE10A AHNAK2 LRBA PDE4DIP TBC1D8 SAMD4A GPR137C RAPH1 SHB FAM110B SIK3 SRPK2 HNRNPA1L3 CHST15 PPP3CC APBA2 MAPKAPK2 RPTOR MANBA SNX32 NFAT5 CXCL5 PDPN PHLPP1 RIC1 CRISPLD2 GRB10 FNIP1 ECPAS SESN1 DENND1A RAP2B WDPCP RASA4B PLEKHM2 EXOC4 PCBP3 ZFPM2 KLF12 VTI1A LPAR1 RAB7A COP1 TMTC1 HAS2 KCNIP4 TENM4 ST6GALNAC5 CLDN11 ARIH1 NID1 MYO1E AGAP1 ATG7 SH3PXD2B CLIP2 NET1 G0S2 KRT6A BABAM2 CBFA2T2 POLG2 KLHL29 KALRN ADK MMP19 WFDC2 RFX7 PCDHGA5 ADAM12 RNF122 HERC4 SNAI2 SSH2 NDNF PXDN FBXW7 PRKCE ADAMTS6 CLIC4 KRT19 IL24 ATXN1 TSC22D3 SCLT1 AMD1 P4HA3 SNED1 SGIP1 OLFM2 NF1 CMIP DCLK2 RIPOR3 BMERB1 BIN3 TMCC1 CCNH TYW1B DGKI VDR NAPA GFPT2 ELL2 LOX PTPRS COMMD10 INVS SMURF1 CXCL13 CTIF SYN3 IRAK3 ITSN1 CRY2 FOXO3 RASA2 MYO5A CREB3L1 TAOK3 USP32 BMP2 SNX29 GALNT2 PAMR1 PRKD1 MFAP2 PHACTR1 GPR176 IFI30 PAN3 CACNA2D1 KLHL5 DOCK4 CAB39 SUPT3H PACSIN2 SORBS1 PDE7B SEMA3D WWC2 FDCSP MAML3 MACROD2 MB21D2 PFKFB3 PREP PARD3 THRB BPIFB1 INPP4B CREB5 TNFAIP6 SREBF2 HS3ST3A1 UNC5C PDSS2 RHOQ HS2ST1 RB1 FSIP1 KRT18 ASB3 FKBP5 LHFPL2 CLSTN2 PCSK1N IFNAR2 KRT8 PTPRM IER5L MTCH2 TTC28 CDH13 NOCT PTK2 ZC3H12C SCARB1 DDAH1 PICALM FKBP2 ELMO1 MAST2 PARP8 DENND5B RAP1GDS1 DENND5A CMSS1 SMG6 DCBLD1 AFF1 PTPRJ ACSL1 PLCL1 IL1R1 SPRED2 ABTB2 KCNIP1 DYRK1A CD44 STMN2 SLITRK5 NPAS2 RAP1A GAB2 CDC42SE2 NPDC1 MROH8 ANKUB1 NAALADL2 HIP1 NSMCE2 COL24A1 CRY1 TRAF3IP2 XPR1 MAP4K4 ANKRD44 CHKA PRXL2A GBF1 RAB11FIP3 SLC7A6 PELI1 MT1E RAPGEF1 ELF1 ABHD3 GLUD1 RFTN1 PER1 CDKL3 PHTF1 CRLF1 ERI2 ASAP1 MRC2 UBASH3B DPP6 LYST AUTS2 FOSL1 PTPRE GRM7 ABL1 MZB1 CPEB3 DLG2 MCU NHS ABCC4 EPAS1 ERN1 HECW2 APOO CENPX SFRP2 MT1M BMP1 RAB31 MSLN SSBP2 XYLT1 RBFOX2 CYP7B1 ZNF710 RNF149 BCAS3 WNT9A CBLB PTN TANC2 UBR1 SLC12A2 KHDRBS3 MT1X LRRC15 CSF3 PITPNC1 PIGR CSMD2 QTMAN CXCL1 GATAD2A RBPMS PPP3R1 LPCAT2 FCHSD2 IGF1R CEMIP SLCO3A1 APBB2 PSME4 GPC6 MT1G FAF1 MAML2 GBP4 ARHGEF7 IL4R CPNE8 SLC16A10 PHC2 OSBPL10 TANK MAP3K5 GCH1 PLD1 TBL1X CADPS2 TRIO CFAP69 SHC3 COL17A1 PLA2G4C SLC39A14 ZNF521 ARHGAP42 KDM4B STX5 CCDC200 BAMBI TRAF3 WHRN ADAMTS9 TMEM238 TBC1D16 FARS2 RPL31 RPS17 DAZL LXN KCNQ1 USP54 GAS1 STON1-GTF2A1L SGK1 IL17RD STK10 TEX14 TRPA1 NBPF9 HMOX1 NR2F1 PLAAT4 TMEM215 SOX11 SLC1A3 NFATC2 PCSK5 TMPRSS3 CLCF1 OSBPL8 NXN NBPF15 CPXM2 HBB CNTN4 IL7R HIVEP3 GPHN LRCH3 PI15 BICC1 RALY TMTC2 PI4KA LDLRAD4 MAGI2 SPIDR LAMA1 SLC24A2 RIC3 PSEN1 SCFD2 RRAS2 ULK4 CRADD MSX1 HCK LTBP3 TRPC4AP ARMC9 ERC1 GRAMD1A ERCC1 TANC1 AMBRA1 UST GSE1 PTPN1 ROR2 ABCC1 SENP5 EGFL6 SLC39A11 GMDS SND1 CEMIP2 NTN1 SLC13A3 GPR173 TRABD2A FARP2 ATP6V1A LDB2 LARGE1 COL27A1 NEDD4 FMO1 TRAF1 PRR16 SNRPD3 LHFPL6 PRKCA BNC2 EIF3L ARID2 FMNL2 PTGS1 RABGEF1 IL11 YAP1 FOXD1 FUT8 ABHD17B RASA3 SMIM22 TNS3 FZD8 COL4A1 HLA-G LIMCH1 AMPD3 H2BC5 ACSL4 TMEM165 DIP2C RASAL2 RHOH SLC22A23 CRIM1 HHIP MAP2K1 PFN1 BBS9 FBXO11 CLMP DRC8 CPM WDR37 GLIS1 DIAPH2 STEAP1B TSPAN9 ROBO1 MT1F TGFB1 ZHX2 VEGFA CACNA1C SIK2 TAF13 BTAF1 TDO2 DIPK1A SIPA1L3 COL3A1 DHRSX DAB1 LMBR1 EIF4G3 C1QTNF6 PTPRK FOXO1 STEAP1 CAMKMT SCX CRTC1 MCC STK3 LTBP2 MZT2A PFKFB4 SNX25 TPST1 ZSWIM6 CSGALNACT1 NPC1 FBN2 SPACA6 GAN KAZN CKB TBCK ZEB1 SMC3 TNFRSF6B CSNK2B NCKAP5 GK RAPGEF2 STMN1 TFF3 CSTPP1 FBXL17 PCOLCE ANP32E ITPRIP DNAJC1 ITM2A GRIA3 GBP2 DPYD TMEFF1 RFX2 SQOR PEAK1 TNFSF10 SLC7A5 FTO PDE3B SGCD DUSP16 NFKB1 PRKN KDM4C PDE4D EML1 MAGI1 PPP6R3 CMTM7 FAM151B ANK1 PRIM2 KRT17 TRAPPC9 HOPX ATP13A3 ADARB2 TMEM47 ARHGAP17 MTHFD1L LRRC23 WWOX KRT15 TENM3 KIF13A MXRA7 FBXL7 SPDYA HDAC9 ABLIM1 PPARD SOX5 PCDH10 QRICH1 KCND2 BDKRB1 IRAK2 CENPP UBE2E2 WDFY2 PHF21A GAMT LRFN5 PLEKHA7 ARL15 MED27 RNF24 RELB IQCJ-SCHIP1 CLDN7 BTBD19 RAD51B FHIT PRKCH ACYP2 TPRG1 MARK1 MCTP2 MAPK8 PDE7A PELI2 PCED1B DHFR DYM STAT4 FRY GRIP1 SIPA1L1 GBE1 ZCCHC7 ICAM1 NPAS3 CYGB ZNRF2 CAND2 GLIS3 MAP4K3 TBC1D5 EXOC6B NOS1AP FBXL14 SFRP1 STAG1 FYN MYO9B F3 SCN7A CAMK1D ADAMTS14 GRK5 TGFBR1 CHSY3 PDZRN3 SCMH1 CD82 SLC49A4 TNNT1 DNAAF9 JUND TAS2R14 TOM1 TWIST2 SMYD3 HAS1 KDM6A CDK14 SPRR2D SUSD6 PLEKHG1 TEAD4 DAPK2 ADAMTS3 MTMR3 UBAP1 TNFRSF21 MARK3 RFX8 CYTH3 CDRT4 DENND4A GALNT18 TAF4B SPRR3 FGD4 SLPI UBR3 SHLD2 VMP1 NEGR1 NCOA1 VPS37B PDE3A LRRFIP2 DHX34 UBE2E1 PRRG4 CDKAL1 TGFBI CCDC57 SVIL VEGFB NBEAL1 SLC27A4 COXFA4L3 RUNX2 SBF2 JARID2 ATP9B PSD3 BTBD9 SYNDIG1 TTC7A GIPC2 PDLIM1 UNC5B KIRREL1 PACS1 TDRP WIPI1 RUBCNL ETV6 ZSWIM4 ATP2C1 TWSG1 MASP1 KLRD1 ADAMTS2 GOLGA8N MICAL2 LRRFIP1 TMEM117 CAMK2N1 FBXL20 STK17B IL7 C1QTNF4 CRIP2 SPRR1B

Column: jcav17p1346s2.xlsx-Table_S7-Supplementary_Table_6_Differentially_expressed_genes_of_CAFs_between_HIV_positive_and_negative_group
Genes (2426): H1-10 WDR53 ATXN7L1 SNRPD1 ROMO1 BACC1 TSNAX A1BG ANKRD23 CTC1 CPNE7 UBAP2 DOCK11 ZNF565 SMG7 RARS2 NDUFS2 SLC25A11 HNRNPK KLHDC7B PPP1R13B RERE IKZF4 AP1S1 HLCS ASB6 CDKL5 NR4A3 CCDC107 RASAL3 AP3B1 RIC1 SPG11 ITPKB MXRA7 ALDOC WDR70 ASXL2 UBE2E1 SH3GLB2 NME7 NDUFA3 RSPRY1 POLA2 RPA3 QPCTL TTC21B TYROBP HS3ST3B1 STOML2 SFN RPS27 CHMP2A HIPK2 RPL32 ORMDL1 RPS19 BTBD9 DNM2 DHRS7 GBE1 TMEM203 RBFOX2 STK39 MRPL51 EZH2 UBAC2 IFI6 WDR44 TMEM117 CP ZNF429 UBR5 NRF1 ATE1 EVA1B HELQ RPL18 EEIG1 DCP1A TRAPPC6A PUDP IL9R ARID1B MCM5 KHDC4 ABHD17B RPL24 RPS29 RUNX1 DYNLRB1 GTF2IRD2B RPS24 CD96 MIOS MSL2 DCAKD FOXN2 NIN SLC39A11 GATAD2A CD320 KDM6A CREBZF FAM50A PRRC2B MED14 TMPRSS4 UBE2C MIF STEAP1B LRIG1 PSME1 ARHGEF3 SPP1 MEAF6 SCARB1 MOSMO PCGF6 CD7 EYA3 CENPX DUSP16 ST6GALNAC4 UHRF2 ANTXR2 TENT2 CXADR ZNF654 PRKCQ ICE1 DENND1A GMDS DBI SUCLG2 SOX5 ATP5F1E PLSCR1 TM9SF4 KLF12 PUM2 ENO1 GABARAPL1 WRAP53 RAN SSNA1 PSMB6 FAM174B WDTC1 ENY2 JAZF1 SNX29 TMEM238 MEF2A ARAP2 SNX1 TPST1 DAP3 MPP7 SNX13 JUND ZNF518A TSSC4 FUNDC2 TCAF2 ATG13 ZNF713 CD164 TESC OOEP ATP10A TOPORS PDZD8 HS2ST1 LGALS3 IFITM2 COL6A1 TXNDC16 RIC8A TEX14 POLR2K MUC12 PPP3R1 EPS15 CHST11 PCOLCE TNPO1 PLEKHA1 TNIP3 AGTRAP DUOX2 GPR137C MRPL36 CPEB3 CD79B CCSER2 CHCHD7 RPL9 CRIP1 RPL11 SDCCAG8 TNFRSF25 TRRAP SMARCA2 SVIL PWWP3A H4C5 FLNA FURIN RTN3 TRAPPC9 LRRN3 GPR82 CALR MTFR1 PRR5L C6orf47 AIP ASTN2 RHOA RIPOR2 HSP90B1 PLEKHG2 RALGAPB SLC2A4RG CACYBP ELP4 EHBP1 NCS1 AQR HYCC2 CFAP418 XPNPEP3 NCEH1 ATP11C PDLIM2 FER TXLNG CBX3 QKI IL32 IFNAR2 RPS3A FAM117B JOSD2 UROS DCN KDM2B SIMC1 ITFG1 PPFIA1 TRPM7 UIMC1 LAPTM5 RPL8 SIT1 LRIF1 CYTH3 POGZ R3HCC1L RPL6 PSMA6 VBP1 CEP104 CEP192 TPI1 ZNF189 UBE4B COX7C SHFL TMEM208 SACK1D NUBPL PHPT1 GNAI2 ACADS NBPF15 MAPK8IP3 RFTN1 SP100 PI4KA AGAP4 APPBP2 GMFG GFUS QTMAN CHIC1 ANKS1A AP2S1 NDUFAF6 TAF2 SELENOI SLC49A4 TBC1D32 SFMBT2 GNPAT INO80 DNAJC8 SLX4IP STRBP KAT14 SLC4A7 DDOST PITPNA CXCR6 HNRNPDL UTP14A CAPG EPB41L5 WWP2 GALM FRYL PSME4 CEACAM21 TGIF2 ZC4H2 NMRK1 KCNQ5 HCST PPME1 PMS1 PITPNM1 KRTCAP2 ZMYM2 CAAP1 ITGAV DCAF6 GTF2B GCNT1 NFKB1 CATSPERB FTO MCTS1 CHFR MRPL55 BAIAP2L1 TFCP2 ABHD3 ZNF512 STIM1 CORO7 BTBD10 BIRC6 DGCR2 NBPF11 SEM1 COXFA4L3 TGFBR1 LYZ SOD1 SCML4 LARP4B CELF2 FAM228B CEP120 ZMYND11 HELZ VWA8 UQCR10 ARPC3 LIMA1 BAX ARFRP1 ZNF593 ZSWIM6 ICAM3 THADA ARL15 EVA1C PRDM2 EEIG2 LMTK2 UBE3C ID3 LRCH1 PIK3CB ATAD2B HDAC4 OGDH PAM TFDP2 ZEB1 ELP1 BAG1 SGMS1 KMT2C RIPK1 COL1A2 ZNF718 FKBP1A DIPK2A ABTB3 TAFA1 SERTAD2 TRMO HOPX RAP1GDS1 SPAG7 SAMD12 GLG1 NIT2 TRPS1 TIAM1 P4HA1 NPIPB4 HIVEP3 VPS25 NOTCH2NLC DNAJC15 INSIG2 ATP5PF CRY1 MPZL3 KIAA0232 MYLIP COPS5 PSME2 GALNT10 CCDC91 UBE2G1 RANBP1 COMMD10 PPM1L FYRD1 SEC24B PEX26 BACH2 AMBRA1 YWHAB SFXN3 STMP1 OPA1 IREB2 LPGAT1 STIM2 ATP5F1D NME1 TESK2 H2BC5 KPNA1 NDUFS8 FCHSD1 ZNF251 HMGN3 RPS23 TSHZ2 STK3 DISC1 SLC35D1 MBNL1 SMG5 ZFAT IPMK SLC25A26 PTPN22 PSTPIP1 KLHL15 POLR2G CREBBP TVP23C SETD2 PGRMC2 CWC15 SERPINB5 WDR37 SPON2 ZFP64 LDLRAD4 VPS8 PDGFD VDAC3 ERF ARMC2 ATP11B RCSD1 ANK3 RNF216 ADK NFATC3 MICA EHMT1 ZNF652 NOL7 CEP15 COPE ADAP1 SPATA13 PRDM4 SEPTIN7 LCLAT1 INPP4B TNRC6C AKAP10 PHF20 PDHB DOP1A BEX4 LRRC8B ABAT C5orf24 GLS RPLP2 FOXP1 PELI1 GSK3B EID1 STK10 RABGAP1 PLCL2 RBCK1 KLF16 MRPL20 NDUFS6 ATF7IP EXOC4 ZFC3H1 OXLD1 NFIL3 TMEM141 BRAF PPP1R12B RHOB DDIT4 NUP153 CRK CCNY BACH1 HMGB2 GATD3 PBRM1 SLC35D2 SLPI SMYD3 ZMYM4 EIF5A PPM1D CFAP210 VCL LCOR DLGAP4 CLN5 CEP112 WDR47 WFDC2 GFER EEF2K TP53I13 AUH CDR2 ARL3 TBC1D19 NBEAL1 GZMB MPC2 NPIPB13 NSMCE2 NDUFS7 PARP8 RIC8B ZNF438 NEDD9 EPG5 NXF1 ULK4 MT2A UST DUSP3 ABHD18 ANKUB1 CST7 AGPAT4 CNN2 RPS17 RPS9 TMEM259 TCF7L2 RPL3 ZNF627 RALGPS2 ATP2C1 ARID1A TAF9 METRNL SPEF2 RAB24 ANKH NPIPB3 PBDC1 SF3A2 PTGDS NPHP4 NEK1 SAE1 SMC5 ORC2 SEC22A CDK19 ATF6 SNX5 WAC ZNHIT1 IFI27 EEFSEC G0S2 HACD2 CLYBL EGLN3 PLCG2 SHLD1 RHOC RTTN FAU COXFA4 PBX4 DTNB USP37 GZMM COMMD4 ZNF26 REEP5 YTHDC2 NUCB2 ETFB RNF149 HMGN1 GSK3A CCDC7 LYN INTS12 SLC12A2 PSMB2 CPNE1 ZNF490 TUT7 SUPT3H NKD1 COP1 PHACTR2 MAP3K14 ZC3HAV1 ITSN1 PSPC1 ECPAS EIF4G3 C5orf22 RNF7 NOTCH2 ALOX5AP CITED2 RPS15A GTF2A2 LAX1 GIMAP2 UNC45A MANBA UBL3 RPL35 ZFAND3 DYNLT3 MAD2L2 UBAP1 IER3IP1 FNBP1 INTS6L POMZP3 PSMA7 PXN OSBPL3 NABP2 RAB7A RPL10 NME3 SLC39A9 ACER2 STXBP5 LRRC8D CD247 ATP5PO PATL2 NBPF12 NPM1 TIMM13 RPL39 CHCHD1 CISD2 TMUB1 LIN52 UBXN1 SH3BGRL3 MPZL1 BLTP3B CCDC146 AMT HERC1 DDT DGLUCY ITGA5 PLCXD2 L3MBTL3 ATG2A CCL5 TAF10 RPTOR BMPR2 PLEK PSMD13 KATNIP COL6A3 RC3H1 FOXD2 ITM2A ZNF3 GPATCH2 STRN3 SLC25A25 MOCS2 ALMS1 SUFU CNR2 SETD5 KDM2A ZBTB20 BICDL1 PNISR MACO1 MKLN1 WDR7 TMSB10 XXYLT1 HUWE1 CUL4A NDUFB10 NBL1 KSR1 ILRUN SPAG9 WDR75 PLIN2 PTER ATP6V1A LIMK2 COL3A1 ZNF611 RAP1A SH2B3 SELENOH MAPK14 NCALD SOAT1 GALNT7 RPL29 PHC3 USP47 CAPN7 CUX1 RPL36 EPS8L2 SELENOW COX20 CCDC88C TBL1XR1 LGALS1 QDPR FNDC3A C15orf61 PPP1R16B USP3 SERP1 KCNMB4 TPM3 MRPL41 PICALM HDAC9 AP2M1 GPHRB ST6GALNAC3 SELENOM PTPRM DNASE2 COL6A2 NCAM1 LANCL1 CSNK2A2 PPP6R3 UBA52 RGPD8 DNAJC5 GAPVD1 GHITM ELMO1 C1QC FABP5 TMEM126B TRAPPC4 CD63 SF3B5 SMAD3 ARHGAP35 PEBP1 NDUFV2 PAXX C2orf42 DIP2B MAML2 XPR1 SPSB3 MALT1 KRT86 HECTD1 S100A11 ASB3 MYO5A CAPNS1 COXFA4L2 SESN1 LPP CALM3 ARHGAP12 DGAT1 CLIC4 NDUFB1 BANP PDS5A TRAPPC8 EMC9 EMC6 YPEL1 MRPL34 PEX14 CDKAL1 BAK1 HYCC1 ZNF638 ZFAND2A PDCL3 ARSG ATP6V1F PGS1 ARHGEF7 ZFAND4 NUDT8 NDUFB7 DCUN1D5 PNKP PPP1R21 DNAJC1 NR2C2 CEP350 OAS1 ATRN SMG6 AP1B1 LMBR1 AVL9 CXCL13 ELOVL1 EPS8 CLASP1 UBXN11 RHD CCDC18 SELENOS NDUFS1 SAMTOR FOCAD TMTC4 RNF130 SKP1 TIMM17A AHCYL2 GPATCH8 BCAT1 ANXA5 PRCP SERPINB13 NAA38 EML4 DRC8 TBC1D1 CKLF SH3D19 ZSWIM4 RAPGEF6 ACP1 RPL10A ZNF76 CLIC3 NUP155 RHBDF2 PDCD1 TP53 PHLPP1 ESR1 NT5C2 SIKE1 ITCH VPS28 HERC4 RABGAP1L KLRB1 NFE2L3 TRIP12 BGN TMEM62 UBL5 CD58 ZFYVE28 ATP1A1 RFWD3 CDK13 TMPRSS3 NME2 GOLGA1 NICOL1 APOC1 UQCC2 FNDC3B CMIP C19orf53 SNX3 TMEM126A TTC7A MCUB LPAR2 EXT2 APRT PTEN ATP8A1 SETD3 AKAP5 VAC14 NFKBID HIVEP2 COMTD1 SMYD2 KDM5B SLC25A17 KRT19 RCC1 PACSIN1 ATF7IP2 EPC2 ELOB PTTG1 TRAF1 CYRIB DYM CD3D HLA-E ZBTB40 MRPL50 TRAPPC2L RAB11FIP3 FARP2 RARRES1 TAF15 DUSP2 PDCD5 SREBF2 MTF1 TBL1X USP20 FAM111B ARFGAP2 TMEM167B CNOT4 SLC38A9 PLCB1 BCL3 RETREG3 GLMN ANAPC11 TSC22D2 VPS54 MAZ GPR155 SLFN12L SERF2 DHRS7B SMIM26 TRAF3 LRRC61 MCU ELOVL5 ZNF780B IFI27L2 RRAS2 POMK RPL28 SLC14A1 LIN54 SMURF2 MRPL33 SIRT7 C2CD5 ARL13B SLC2A8 PTPRJ GNG7 ISOC2 GPR132 ESYT2 ANKMY1 ATOSA KLHL20 ATF3 RAB10 WARS2 RPS18 THEMIS RPL19 FKTN LMBRD2 SCAPER TMEM167A SIDT1 ACAP2 RAB34 CORO1A GSTK1 CDHR3 SLC30A5 EAF2 HELB SNX19 EIF6 MZT2A IL21R PGK1 FYN DENND4C SLC2A13 FERRY3 CLIC1 TMEM63B APBB1 RFX3 PARP10 UBP1 TIMM8B BBS9 SMURF1 TMCO1 NACA PDE3B CENPM NAALADL1 TRAPPC1 RELB DDAH2 HACE1 TLE5 LYPD3 IFFO2 KIAA1958 USP13 HMGB1 WDR35 SKI MAST2 TOMM6 ABHD17A NUP214 SERPINB1 GADD45G SRP14 REX1BD COL1A1 PTK2B DPYD ANO6 FBXW4 SHLD2 PCED1B UBE2O TBC1D5 ANKRD49 COMMD1 VTI1A NSA2 SPRR2A PRKRIP1 SCAMP4 WNK1 ABTB2 VAMP2 TAOK1 TEX264 IKZF2 COX6C FLI1 TASOR2 ERC1 MXD4 ANTKMT SERPINE1 ATP5MJ SELENOO MVB12B ZBTB10 PACS1 IQCB1 HINT1 MRPS34 INPP4A GPN1 ADAM10 DHX34 DNAAF2 SNRPB CPSF6 STING1 NDUFA13 TIAM2 ENDOD1 FHIP2B MTMR8 DAZAP2 PSMD7 PIK3R4 CARD11 NAA35 POMP NCOA3 TMSB4X LDB2 SIPA1L1 ABL1 NLK CAND2 CD2AP IRF9 HOOK3 PIK3AP1 CRLF3 COX7A2 UBR2 RGL1 TMCC1 TTBK2 USP25 MTCH1 PUM1 RPS15 C1orf56 MFSD6 TNFRSF18 UBE2F IL12RB2 CIRBP DCXR GTF3C6 DIAPH2 TAOK3 DOCK8 TMEM260 HERPUD2 LSM6 RAPGEF1 BCR ZNG1B MED8 NFKBIA KDM6B ZNF44 MAP4K5 EGR1 TNFRSF10A KPNA5 SH3KBP1 NCK2 ATP5IF1 NOPCHAP1 ASPH OLA1 FIRRM SLC30A9 EPAS1 CRCT1 NUCB1 PPIB SLC41A2 KANSL1 PRMT1 ARPC1B RHOH PCNX1 PITPNC1 SOS1 PHF21A STAT4 FCER1G CHPF WDR83OS KPNA3 TRIM38 NUDT14 DMXL1 FBXO33 NUDC GANC TBCK NTMT1 NPIPB5 CMSS1 RPL26 PDIA6 XPO4 ERBIN KRT6A CNOT10 KLHL5 PIBF1 RPS19BP1 S100A2 ITPRIP URGCP FBXW11 TRAK2 ATP11A TGFBR2 BORCS7 PTGER2 SUB1 GPBP1L1 RSU1 VPS13D PDLIM4 GALK2 PRELID1 ZDHHC13 FMN1 CCDC22 RAPGEF2 FBXW5 MYO9B HSBP1 ATP6V1G1 PAFAH1B1 IQCN SERINC5 VAMP8 CRTC1 SMARCC1 AHR FOXK2 CRADD UBC NEDD8 GUK1 ARMH3 HMBOX1 SEC24A LSM7 ARMH4 ATP6V0B METTL26 COX7B COX4I1 OTUB1 COX8A TYMP MCM9 LEF1 RPL41 CAB39 GSTO1 TRAPPC5 NSF CDC20B RPL23 SPRED2 OSBPL8 TMEM219 PIGR RPS7 TFPT SH2D2A ATG7 ZNHIT3 SYTL3 RAB1B TRAPPC10 PLCL1 IL1RAP NT5C MYO9A ATF2 ZNF782 TAF3 CLASP2 AGR2 ASCC1 PATJ ADCY9 DNAAF9 SIK2 STAU2 ARRDC5 AFG2A RASA1 DBNDD2 RFX7 ELF2 ACTR3B TAF4B SNX25 ZNF10 PPP2R2B PI4K2B NPDC1 RPS13 UBASH3A PTPMT1 ASAP1 DRC9 ARID2 MT1X WDR13 TSPAN5 RNASEK DDIT3 MCCC2 ERO1B HIBADH PCBD1 HERC2 FHIT NSMAF MUC1 DOP1B MRPL40 TMED1 PDE7A UVRAG ALCAM POLR2I TAGAP AKT3 ADAMTS17 ITGB1 TSLIG2 NSUN6 RPS6KA5 FSIP1 MCTP2 TNFRSF10B XKR6 HPS5 MYL12A TMCO4 ST8SIA1 ZNF506 KLHL2 SPIDR FCHSD2 SNX14 UFC1 ZHX2 COX6B1 RABGEF1 LRPAP1 ABCA3 PIP5K1A MCF2L2 PBX3 GBF1 UQCRQ RPL17 MTMR3 YES1 CARD16 ARHGDIA ZDBF2 LY6E VPS53 RPS27A TMTC2 ZNF700 GSE1 EEA1 RANBP9 ADGRE5 SNRNP200 CDC16 CYP20A1 METTL16 GSTP1 TNPO3 FCF1 NFATC2 DNLZ MT1E WWOX PCBP3 SMCO4 ARF6 MYL6 UTS2 ZZEF1 PIN1 TPGS1 TSPO LY9 RPL22 TMEM131L CLIP2 GPR107 NCOA1 SPARC LAMTOR4 PIK3CD GSDMD IFI35 CRELD2 SLC45A4 RPL36AL NUDT22 ECSIT EDARADD DIS3L2 TBC1D8 KRIT1 CDIN1 MTURN PLAA SRPK2 CCDC85B DIDO1 VPS50 TTLL5 PGAP1 ZNRD2 DUSP10 MRPL57 RFC3 ABR GPX4 ARMC9 PPP2R3C IER5L THOC1 RND1 MGAT4B MTREX LARS2 CARHSP1 AGAP1 CAMKMT NELFE PRMT3 RGS2 ZNF407 AURKAIP1 AP1S3 H2AC6 FKBP8 PANK2 TXNDC17 PPM1A EPB41 TNS3 LRBA TMEM65 LRRFIP2 NELL2 NDUFB11 CUBN SLC39A10 DEFB1 WASHC1 FARS2 RASA2 COA8 TNRC6B SDK1 C1orf122 CSRP1 GCNA PLAAT4 LAG3 LRRC63 EMD ATXN2L MAPK8 GRK5 MCCC1 NUDT16L1 KDM7A ZNF831 SUMF1 LPCAT3 CHIC2 S1PR4 CSPP1 POLD4 HPGDS HSD17B10 PRIM2 MZT2B CALCOCO2 MAST4 PRKCH IMMP2L SPPL3 INPP5D ATP5MC3 TUFM STAG1 COX18 SUCO CFAP410 GINS2 KRT17 SLC23A2 PSMD8 AOAH ARL6IP4 TAB2 CHCHD2 SYTL2 CHMP5 SSH2 SSBP3 NAIP SPDYE2 TJAP1 FAAH2 ATP5MK ATXN1 SMCHD1 LRRC8C ACTR6 SNRPF PSMD12 ATP2B4 RMND5A MAP2K5 KAT6A EPB41L2 PALB2 SLC20A2 LRRC37A3 TIPE2 S100A6 HLA-C RPS6KB2 OARD1 PAK1 BAP1 KIF13B ZCCHC9 RB1 RLF ECE1 ADARB2 EIF3L CASK JARID2 ACSL1 TNKS GRAMD1B B3GLCT CDC42SE2 PTBP2 LRRC37B CLEC2B ELL PDE4B DOCK2 RIPOR3 EIF3G ATR CDC27 BCAS3 TNFSF4 DOCK10 SAT1 MRPS15 PTMA POLR2J UTRN AP1G1 UQCRB TRERF1 TCF12 RBMS1 NDUFC2 MIA2 DNM3 CCNYL1 POLR1E BAZ2B LSM8 VEGFB MYO1G MAP3K5 HOMER1 ROGDI NFAT5 RPL30 XYLT1 RRP1 SYF2 APOO DNM1L TTC17 CNBP GALNT11 TOM1L2 PPP3CC B2M TESK1 HIVEP1 CLECL1 CEP83 UBE2M LSM14A KLHL28 NEK7 PRDX5 SLC25A1 SLC17A5 SEC23IP SCAND1 SLC25A28 BRWD3 ANKRD17 ZNF236 SIK3 TMEM147 PRKCE PHLDA2 SIRPG PKP3 C18orf32 COL4A1 FBXL15 FAM174C QRICH1 ISG15 RAB11FIP1 GLRX SLC35A5 PLAAT3 ACACA RABAC1 KIAA0753 IGFLR1 CCDC77 ANKRD36C PRRG4 MYL12B SCFD2 PSEN1 ORC4 FAM89B FBXO11 ZFR PDSS2 DRAP1 MRPS12 DCAF10 SDF2L1 PARP11 SRP19 TYW1 RBM6 AGTPBP1 FAF1 ATP6V0E2 KLHL18 S100A4 CAMK2D VAV1 NDUFA7 RSAD2 FBXW8 RTRAF METRN SMAP2 HLA-DPA1 CDK17 SLC27A4 IQGAP2 FCHO1 ZNF250 PSMB1 LLPH EXOC2 DPP7 ST6GAL1 PPP3CB RAB5IF TRA2A RNGTT IRAG2 JTB FBXL20 MRPL28 METTL5 ANKRD44 ANP32A MCRIP1 MBTD1 PRF1 PPDPF RPL34 EMP3 AGPS WBP1L DNAI3 GNAO1 TCIM RUFY1 RALGAPA1 SCAMP1 JAK2 MEGF9 NDUFB2 SLC25A12 SSR4 MAP4K4 JPT1 LRCH3 CTSA HOOK2 COMMD8 USP32 PIGT TYW1B AKAP13 CD81 TMEM181 CCND3 HNRNPLL BABAM2 TPD52 DHFR ANKRD13C RIGI EPC1 TCIRG1 OPRM1 PIP4K2A DYRK1A COG5 TET3 DOCK4 GTPBP8 SUPT6H NOL4L PSMC3 MBD5 CEP85L YLPM1 CHD6 YY1AP1 BICRAL STAMBPL1 B4GALT5 FAM193A BTD CAMK4 FIS1 SENP6 EPS15L1 RELCH PSMC5 AFTPH KRT81 IDO1 RPS27L ASXL1 INAFM1 FAR1 KIAA0825 GPCPD1 MRTFA KIAA0513 ARMCX6 PYHIN1 PFDN5 ITPR2 NDUFA12 MLLT3 UQCRH MARK3 RPL12 POP5 BMPR1A REV3L WDPCP FUT8 SLC50A1 SRPRB MAML3 RPRD2 CUEDC2 PSMB10 SENP5 ITPR1 ZSWIM5 DNAJC21 BAD PPP2R5C PLEKHO1 FTL USP34 HSPE1 POLH MRPS6 SUMO2 STK40 RANBP10 CD52 PARP15 KDM4B ZNF148 MRFAP1 SLMAP TOGARAM1 COX6A1 BTBD6 RSL24D1 TRIM66 FRMD4A PRKX CDC14A FOXJ3 TBXAS1 PDAP1 GLUD1 ZC3H15 CCDC138 NCOA2 FAM168A DLG2 BCL2 YWHAH GAPDH ANKRD36 GABPB1 MRPS24 HRAS PRDX1 BCL2L13 NKIRAS1 CTSD MAF TIPARP RBL1 ADD3 LRRC23 PEX19 FBXO45 PSMA3 GAN ACP5 NDUFB8 MED13L FGGY DSP ANKHD1 TRPC4AP UBE2L6 RPP21 RNASEH2C PARK7 MED12L NDUFA6 ABCC4 HMGA1 AEBP2 CROCC HNRNPA3 INTS6 USP9X PAIP2 GNG4 FAM53B ZNF862 MICAL3 ANO5 GNG5 SAP30 FAM120B CDK8 INTS1 ARHGAP9 REL CMTM7 CERS4 CENPP SLC30A7 ZNF786 MAP2K1 RNF34 GRK2 EIF3K ZMYND8 TTC39C CPLANE1 ZEB2 HNRNPL FAM222B APEH FNIP1 CELF1 SFI1 SNN RPL22L1 HECTD4 PEAK1 RPS6KA3 OST4 SFRP2 RPSA ATP5ME ALKBH7 CNNM4 NOCT TMEM106C TBC1D10B RNH1 NDUFA11 STAT6 PSMB8 TMIGD2 FAM241A SLC9A8 ZDHHC18 DOCK9 TSTD1 WHAMM CLEC12A POLR2L CWC27 MON2 RFXANK MAP2K4 MARK4 NRARP SENP2 RNF111 SLC75A1 TTC13 SNTB1 KDM4C TBC1D10C MPST PDCD10 BUB3 WDR20 PKP4 PSMA2 AKNA NDUFA1 ATP7A CCNH SCP2 C2CD3 ARHGAP25 NKG7 RPL18A GPS1 KRT18 RABGGTA APC IRF7 SSBP2 CENPW MARK2 PPP1R7 NF1 VRK2 NLRC5 PTMS NARS2 PRKCB TOMM5 PCNX4 CLEC16A IDH3G RAB28 H3-3B ECHS1 SYNE1 UQCR11 RGPD2 LAMTOR5 CEP128 TMEM135 JSRP1 CCT5 DENND10 PHLDB2 PIGN PSMA4 ITK BRWD1 SFMBT1 BEST1 KLRC1 BLOC1S1 FIBP CNTRL ARHGAP31 GPHN ABLIM1 FBXO2 DIPK1A NDUFA2 SLA2 KLHDC10 SPRR3 SNED1 NETO2 ACYP2 SLC30A6 BLOC1S2 SECISBP2 IGFBP3 AFF1 ZNF124 SLC16A13 NIBAN1 ABCA2 DOCK5 BIN3 NUPR1 AP4E1 ARHGAP26 SV2A ZDHHC20 ERP29 MX1 RBKS ATP5MC2 INVS MRPS18C HLA-DMA UBN2 YEATS4 DENND6A LAMP3 TOX GCSAM PRKCA TMEM120B SARM1 MGAT5 MRPL17 CD3E MED10 PDE8A NOP10 KIAA1328 U2AF1L4 PSMB9 MED13 FOXO1 ABCC1 PHLDA1 GAB2 DAD1 FBXL17 ADAT1 PLEKHJ1 OAZ1 PELO APBB1IP EEF1D MUC16 JAKMIP2 TNRC6A RASSF3 RNF13 MAP3K8 SHISA5 CYCS ARIH1 ARL16 OXCT1 FAM222A SCLT1 MRPL54 MLLT10 SPECC1L FYCO1 PPP4R3B VOPP1 TTN TANK BCAS4 RAB1A GPR15 GTSF1 ATL2 CHD4 UMAD1 PMM2 BTBD7 COX17 TG RAD1 RALGAPA2 SIVA1 LTC4S CCDC97 GIGYF2 LDHB FBXW7 LTBP1 CD2BP2 ATG9A LSM4 LUM SUMO3 SLAMF6 TMEM54 ANKRD13D SRI MBNL3 RNF38 EXOC6B ISCU MYO7A CHCHD5 PPP6R2 PMF1 SYNGR2 ZDHHC14 SOS2 PIGQ ZNF670 DYNLL1 C1orf21 TRIM47 EIF3I MTFP1 FOXO3 INO80D ATP5MC1 ANKIB1 RAB12 EXT1 SNX9 DAAM1 NUP160 LYST PFDN4 RAC1 SND1 RBIS ASH1L MRPL21 RNF181 MRGBP TTLL11 BTRC LDAH KLHL22 TCEAL9 GIPC1 ANKRD39 ETV7 PDCD6IP ASTL MIMS2 ZNF585B EP300 ZMAT2 BCL2L1 ZNF710 NUP98 S100A16 CADM1 GADD45GIP1 CCNB1IP1 FKBP11 ARHGAP15 PIAS1 GZMA IMP3 USP4 RPS5 PTPN11 MAN2A1 TRAPPC13 ITSN2 ARSB ABI1 PUF60 GRAP2 AHNAK2 ZFTRAF1 AGGF1 NIPBL PDE4A MCOLN2 MRPL52 REPS1 LAYN KAT2B NUMB CYBA ABHD14A EMSY ABHD12 RPL35A MRPL1 PAN3 GALK1 RWDD1 DENND1B ENO2 EPHA4 C12orf57 NUS1 TRAK1 UBR1 BST2 AUTS2 NDUFA5 EP400 APOE FBXL14 KIAA0930 LDHA TMC6 H3C12 STK38 SCAF8 PCNX2 SAMD4A GCH1 TLE4 SIPA1L3 C1orf162 ZXDC VAMP5 CCDC200 FRS2 ACVR1 CASP4 KLF9 KIF2A CSTPP1 NLRP1 SORBS1 ARB2A RFFL TMED9 GATAD2B IKZF1 RPL15 GMPPB HLA-DPB1 PPP6C SBF2 DCTN4 BRK1 RREB1 B3GNT5 ARFGEF2 MRPL14 CBLB CRLF1 TULP3 TGFB1 GLCCI1 EDRF1 PIK3R5 GNG2 TNIK CD27 AFF4 CTSZ SKAP1 TNRC18 GNB1 PRPF40B ARL5B NABP1 PKD2 PHB1 BICD1 ZNF644 PPM1B TBC1D14 CBFA2T2 DDRGK1 PRXL2A ZNF609 MIB1 SLC7A1 CBR4 TSGA10 PPP2R5E TOP6BL GATAD1 UBR3 RAD51B DUS1L VPS13B SP4 MAGEH1 CAMK1D PDRG1 PPP3CA RMDN3 ZCCHC7 GIMAP8 RBM41 VDAC1 RPL13 DHRSX DDX50 HLA-A STX5 PPA1 BUD31 ZDHHC7 ST3GAL2 NLRC3 ARHGEF18 MBNL2 SNRPD3 NDUFS5 SLC60A2 KRT7 MGST3 NECAP1 APLF MAN1A1 SPRR2D TIA1 TYW3 UBR4 FOXN3 DOHH SKA2 HIP1 ETV6 FNBP4 NDUFS3 VAV3 HERC3 TMEM160 ERP27 TANGO6 PGLS ATP6V0E1 AKT1 CCL20 MAP2K2 FKBP5 CDV3 ANKRD28 RHBDD1 COX5B AGO3 LCORL ARLN MTMR6 FAM13B SLC4A8 DCTN3 ARHGEF37 RAF1 BBLN LENG8 MAGED1 SNAP47 TMEM107 CD3G MYO1D ZSCAN32 CDKN2C CD83 PRDX6 SCAI NDUFB4 PIK3C2A MAPK1 AP2A2 TMEM131 STAT5B RPS4X CD2 SGK3 MICOS13 EDF1 RPL21 PET100 FBXO42 ZNF569 RPLP1 TIGIT SPCS2 RNPC3 BTAF1 ARFGEF1 ANGPT2 C12orf75 PRKN RBPJ SCMH1 CIB1 MAN1A2 ATP9B TNFAIP8 FBXO44 TBC1D22A AREL1 MICU2 FKRP REEP3 GIPC2 STUB1 PCCA NPC1 FBXO6 CDRT4 BCAP29
